Source: Rummagene, which extracts columns of genes from supplementary tables. Genes are given as human symbols even where the study used another organism, and not in the table's order.

Genes (9): GNA15, GNAI1, GNG11, GNG2, PAK6, SRC, STAT2, STAT5A, TEC
Column: v1.xml-Table_1-Symbol

Genes (11): ATM, FRK, FYN, GNA15, GNAI1, GNG11, GNG2, PAK6, STAT2, STAT5A, TEC
Column: v1.xml-Table_2-Gene_Symbol

Paper: PMC5680109
